Source: Rummagene, which extracts columns of genes from supplementary tables. Genes are given as human symbols even where the study used another organism, and not in the table's order.

Genes (87): MAP6, PPP1R9B, QKI, GOLGA8K, LRP4, MYO7B, MIS18BP1, CRIM1, VIPR2, ZNF429, ITGAE, SRP72, IVL, SP3, NIPBL, SAMSN1, GASK1A, PRR11, STAMBPL1, DRP2, ZNF469, MIB1, PSPC1, ISG20L2, NEXMIF, HDAC2, AGO1, VGLL4, ZNF419, ZNF679, KIF24, KIRREL3, ZNF492, UBXN11, MUC19, RYR2, MUC4, HES3, DHPS, ZNF462, WSCD2, CEP162, DDX11, RABL2A, SH3BP1, ATR, SPTB, FRMD7, DISP2, RASGRP4, FSCB, DYRK1B, BRSK2, SYNJ2, WDR75, YY1AP1, CPZ, RFXAP, CACNA1I, EGFR, SERPINB10, SPATA31C1, NEFH, CR1L, DLC1, ARMCX4, DIS3, SVEP1, CHRM3, XYLT2, CDH18, NOS1, PRDM15, ATG9B, TRIM60, PML, OPTC, ATXN3, TMEM60, PGBD2, KCNAB3, FETUB, POLM, PILRB, TP53, TNXB, RAD50
Column: 13019_2023_2161_MOESM1_ESM.xlsx-Somatic-Unnamed_1
Caption: relationship between the four primary tumors (N-4 to 7) and the metastatic lymph node (LN**1**)  Additional file 1. Supplementary Table. Actual nucleotide position/change and variant allele frequencies of the variants

Paper: PMC9896780
